Paper: PMC7508459
Gene lists read by software from the paper's tables and supplementary files (Rummagene). Names were converted to human gene symbols, whatever the organism studied; row order is not kept.

Column: CTM2-10-e179-s001.docx-0-mRNA
Caption: SUPPORTING INFORMATION  Click here for additional data file
Genes (7): CDKN1A FHL3 GIPC3 ITGA5 PA2G4 SYPL2 TGFBR2
